Gene lists read by software from the paper's tables and supplementary files (Rummagene). Names were converted to human gene symbols, whatever the organism studied; row order is not kept.

Genes (8): ALKBH6, ALKBH8, ALKBH3, ALKBH1, FTO, ALKBH2, ALKBH5, ALKBH7
Column: cimb-46-00622.nxml-Table_1-Enzyme

Paper: PMC11431407
